Paper: PMC3832446
Gene lists read by software from the paper's tables and supplementary files (Rummagene). Names were converted to human gene symbols, whatever the organism studied; row order is not kept.

Column: pone.0080976.s003.doc-0-symbol
Caption: Primer Express software v.3.0 (Applied Biosystems). The sequences of the primers are listed in **Table S2**  Primers for effective genes of innate immunity used in real-time RT-PCR. (DOC)  Click here for additional data file
Genes (6): CXCL10 GAPDH IFIT1 IFIT2 ISG15 ISG20
